Source: Rummagene, which extracts columns of genes from supplementary tables. Genes are given as human symbols even where the study used another organism, and not in the table's order.

Genes (1522): PSMG2, COQ3, UHMK1, SETD4, KRT10, MAP2K1, MARCHF7, TMCC1, FBXL17, MAP2K5, TXN2, IFT38, CDK12, CBX3, ESRP2, EXO5, FBXO31, NUDT4, SRP68, ACACA, CPB2, USP3, EBPL, NAA60, TPD52, CAND1, HOGA1, CDK16, OSTF1, MORF4L2, SLC7A6, SLC17A9, TULP1, KLK3, RPL39, GOLGB1, SCRN2, ZNF81, TFDP2, ATP1B3, RRM2, SIX4, FZD5, TOP1, APEX1, CCDC86, PLXDC2, MPDU1, RALGDS, ENTPD2, CHMP4B, TSGA10, LCP1, CLEC2L, CAPZA2, CNOT3, CSE1L, RFC3, TNFAIP1, NTPCR, PIEZO1, CCDC57, SLC6A4, SLU7, DHX35, FANCD2OS, C9orf152, POU2AF3, CD300LG, ZNF468, ALDH3A2, MPHOSPH9, STRADB, AP1M1, HSP90AA1, TTLL12, VILL, FDPS, SUDS3, ZNF429, RBM17, ANKHD1-EIF4EBP3, ZNF100, SLC6A5, DEGS1, HENMT1, TMEM39A, TMEM106C, DENND1A, CDK2AP1, OGDH, HMG20A, EMSY, GCAT, SUCLG1, FYRD1, PPIL1, NCOA2, CDK4, PCBD1, AMZ1, NETO1, SIVA1, GNS, FIS1, MCM7, DRC4, DAP3, ABCC1, H2AC17, NUP214, SCFD1, MYO18A, PHC3, COX11, GPR158, TRAPPC3, DBNL, TOMM6, HECTD1, CPSF7, TRPM8, TM9SF3, ANAPC7, DGKH, HCCS, ACTB, SLC1A4, XPO6, RPL24, UVSSA, FBXO10, SSR4, MNMIP1, FSD1L, ERH, TUBA8, NCAPD3, DNAH7, NUP210, ACLY, SNX4, USP6NL, IPPK, LRBA, ADCY3, AREL1, MRS2, RBM15B, UBC, YPEL1, GUCY1B1, POLR2E, MGME1, NAGA, GEMIN4, STRC, DYNC2I2, SPCS1, MIPOL1, LAPTM4A, KCNAB1, CCT5, CMBL, SLC20A1, ZMYND11, YLPM1, PIGP, NAAA, SACS, ADAM17, CNDP2, FRRS1L, CTDSPL2, MTRF1, QRFP, SKI, CNP, CTSA, PLA2G5, HHIPL2, MASTL, SNRPA1, NSD2, TMEM240, MYO1A, GSDMB, CALM2, CRTAP, GART, BRK1, SUPT5H, RNF220, NOLC1, PTH2R, CKB, PRAME, DRC1, NFE2L1, CCDC88A, ARF6, CALD1, SEC61G, UBAP1, NAA15, PKM, OXSM, VPS54, HEATR5A, DERPC, TSR2, PNLDC1, ROPN1L, AASDHPPT, ZMPSTE24, CNOT12, ALKBH5, ABCC4, SUCLA2, PSMB5, KDM3A, ZNF513, ZDHHC12, ENGASE, SON, GAPVD1, ZC3H13, TMEM38B, ITPA, UQCR10, MAP4K4, SMPDL3A, ZSCAN21, ISY1, NDUFS1, MBLAC1, UBE2N, FAM228B, DTD1, BANF1, DCLK2, BMPR1B, LAMTOR5, SNRNP27, ATOSA, PROSER1, GRB2, LRIG1, NRDC, RAD51B, REEP2, TACC3, PSMD1, EIF1AY, NPS, USP15, SMC4, MTREX, ADIPOR2, FKTN, TMEM42, WDR53, SUB1, SLC25A3, FADS1, CYTH3, NPM1, MECP2, CHRAC1, MON2, HSF2, SELENOP, GRIN3A, EEF2KMT, ASH2L, TAF11, DOLPP1, CLK1, ZWINT, SETD2, MANF, C1QTNF6, CAB39, RMDN3, POLE4, CDCA4, NOP16, YKT6, SIRAL1, LRATD2, GALNT7, ING3, SETX, ZNF750, REV3L, ZNF680, SLC25A26, PSMD4, ARLN, NIPSNAP3B, RABL3, DROSHA, DYNC1LI1, MOB3A, DPYSL5, DIAPH1, OGA, PEX39, BAG6, NECTIN3, EML4, PDE9A, ADSL, SERBP1, HDLBP, ATP5ME, PQBP1, NOL10, FBXL4, CEP55, DEK, PTP4A1, MRFAP1, NALF2, SKP2, PDZRN3, LRRC39, SLC30A6, GSDME, PLCG1, SUMF2, PRRG4, FARP2, MRPL9, STC1, SETD6, FASTKD4, CTNNAL1, ALDH9A1, OTULIN, KLHL11, MEPE, PI16, UBXN4, AURKB, DHCR24, THOC1, CST7, NADSYN1, ALDOC, TIRAP, SLC37A4, RPL36A, FAM53A, TRAF4, KPNA2, NETO2, NDRG3, SORT1, SAP30BP, GPR88, HSPH1, TAF2, SMAD4, MRPL49, COL12A1, EFTUD2, NIF3L1, HAUS1, YTHDF3, RBPJ, CCNL1, PLEKHG7, PEX6, DYNLL2, ARFIP1, MATR3, NUAK2, VPS13A, RBM48, WNK1, NOP10, EXOSC6, RSRC1, QSOX1, MRPS21, CDS2, RAB5A, AHCY, CANT1, SRRM2, STOML2, TEX53, TIMM8A, SOCS7, CEP95, ZYG11B, GMCL1, GMNN, PTCH1, MANSC4, CDC6, EPHB4, RPE, RALGAPA2, TRIM35, MYH10, GLYATL3, ARHGAP5, EPB41L5, PCMTD1, DCBLD1, NUDT1, ASPM, ZNF229, PCID2, LIN37, ASCC2, ROCK1, RTN1, CLDN4, RPP14, MPHOSPH6, MSI2, MAP1LC3A, ARHGEF4, TXLNG, ZIC2, MAPK6, TCP1, FAM174B, RAB33A, TFPI, STAU2, THOC5, UBL7, KIF1B, TMED4, UTP11, NUP93, ZNF84, CCDC138, BAZ1A, RASEF, SMARCAD1, LLPH, ZCCHC10, TANGO2, BUB1B-PAK6, ZNF654, LRRC58, HNRNPR, C16orf95, LRRFIP1, NDUFA1, DDX10, PHOSPHO2-KLHL23, MTF2, CCDC125, ECPAS, HSBP1, CDC45, MRPS34, ELAVL1, PRP4K, ARHGEF9, FANCI, AGPAT5, TPM1, ANKRD12, PASK, PPP4R2, KLHL10, ARL2BP, DUSP9, TM2D1, G6PC3, RABGEF1, ARIH1, RALY, OPN1SW, MAD2L1, PLXNB1, ASF1B, USP33, EBP, KIAA0930, CDK5RAP2, OTUB1, NR2E3, RASD1, NANS, PLRG1, DENND5A, ZBP1, UCN, COPS3, CEBPZ, WDR36, EID1, FGFRL1, KIF18B, CDKAL1, SH3TC1, SNAPIN, ZBTB16, WDR77, HPN, DHRS7, RBM25, SLC71A1, DBI, SLC37A3, ZNF701, PDS5B, POPDC2, SSX2IP, UBE4B, MRPL51, SPTBN2, ARL13B, VIRMA, ZFYVE26, PTDSS2, STAT3, SLC35F5, MAP7D1, MPHOSPH10, FMNL2, EEF1AKMT1, GHR, PABPC4, C1GALT1C1, FAM186A, RNF112, MTRES1, ARL8B, GDF15, GABRB3, SMC2, STIM2, SENP2, RPL17-C18orf32, NOC2L, ZNF730, PSME4, SKP1, HPRT1, CRKL, RFX7, CA13, COL4A5, CRELD2, SMIM41, AIRIM, IFT74, SMDT1, TNFAIP3, TJP2, BRD10, ZCCHC7, TJP1, CD81, SOCS2, NABP2, IPO7, RSL24D1, LIMK2, YIPF4, CCDC88C, SEC23IP, MAP3K12, CNOT10, BID, ZC3H7A, GSPT1, SLC36A1, RTRAF, SLC39A6, YY2, DEFB116, SDCCAG8, CRIPT, ERVFRD-1, GRAMD2A, ATP2A2, TUSC3, CRACD, AKT2, UBR5, ITGB1BP2, SIDT2, TMEM14B, RRBP1, WDR37, C6orf62, SRRM1, LZTFL1, GRIK2, MMS22L, WNK4, CASS4, BCOR, MTFMT, ALDH18A1, USP34, C9orf153, NUDT16L1, PRUNE2, HYAL2, SF3B1, MRAS, ZNF548, CCT7, ANKH, DKC1, CDIP1, TTC31, GNB5, CUL4B, CLTC, GORASP1, UBE2F, ABCF1, UBQLN1, SLC25A37, YEATS2, SNX2, ZFP64, CYRIB, TULP3, CUL1, SLC38A1, PSMD8, IRF5, LYRM1, RER1, HACD2, TOM1, IDS, AAAS, RBM6, MIOS, WDR89, EHF, RPA1, PGD, MANEAL, AIFM1, OIT3, HSD17B6, POLR3E, TIMM21, BBX, CCDC12, RALGAPA1, TUT1, CDIPT, EHMT1, NUSAP1, PLEKHH3, RIOK2, ALG13, MICAL3, STX17, TES, POMT1, PTPA, TSEN34, C5orf15, GOT2, TIMM8B, ATP5F1B, PARG, PGK1, HSD3B7, BNIP1, SYNGR2, TRAF7, DOCK7, LEO1, MSRB2, RMI2, ILK, ATG16L1, TXNRD1, MADD, ANKRD28, LAMA3, MMD, SREK1IP1, PTCH2, KDELR2, RELCH, FAM209A, IGF1R, STRAP, BAAT, LPGAT1, NT5DC4, PDIA4, KLHL22, KRABD2, NIBAN2, NDUFS4, SCYL3, AOC2, PGAM5, THNSL1, WARS1, PAPOLG, ACAT1, CTAGE9, PRKCI, PIGV, ZNF217, GTF2F1, DDR1, ANGEL2, BRI3, SURF4, COPS7A, SEC24A, MARCHF6, SMARCC1, ALG12, WDHD1, MAPK9, FAM8A1, ZFHX3, AKIP1, BBS10, NSF, TLK1, NQO2, C1QTNF9, DSE, GUSB, CHSY1, LIMD1, KAT6B, FAM161A, DYNLT3, GC, NFIX, AK7, EPB41, COX7A1, VSIG10, C1QBP, ASCC3, GLO1, SNX14, FHDC1, SPMIP1, EIF5B, DERA, IST1, BCAP31, LRRFIP2, ANP32B, VTA1, ST14, TSSK6, ATP2C1, PPP2CA, WRNIP1, HEATR5B, KCNS1, OGN, SH3BP5L, MRPS25, FAF2, RUSF1, SLC43A1, CP, RRP1, MTCP1, PCMT1, SRBD1, PLAC1, C9orf43, GSS, PRPS1, MND1, EXOSC7, LPP, SND1, CLDN3, SIL1, CDADC1, SYPL1, LMNB1, DFFB, NSUN4, ABHD2, CUTA, ZWILCH, CA3, AVL9, MTRR, TSPAN13, LSM4, AMBRA1, PARVB, TRIR, MLF2, HACD3, BANP, PPP6R2, SMIM29, ZNF772, PSMD14, UPF2, CA1, TUB, HMGCR, PDCL, PLEKHB2, TMEM177, ADGRL2, NDUFB4, MFHAS1, RALGAPB, TRMT10C, SMIM9, IMPG1, DHRS7B, S100A11, PMEPA1, UTRN, DHRS4, COMMD10, SEPTIN2, RHOU, SLC30A4, SLC5A1, SH3BP1, SFI1, GTSF1L, RBM14-RBM4, ASRGL1, B3GLCT, UBAP2, NDUFA6, ULK2, ADCY10, C7orf25, PTPRJ, MAP7D2, CNIH4, ZDHHC13, PABIR3, CETN2, AKT1, CYREN, CPA6, TOP2A, ECH1, XPA, MBOAT2, ATPAF1, NCOA1, VPS13B, SRXN1, COL14A1, HDHD5, DRP2, CTSC, ZBTB37, HMBS, GRB10, ZDHHC7, CFAP69, VIL1, RPS6KC1, MISFA, SLC7A8, B3GALT6, FGD2, CYB5B, UPF1, PSMA3, PSAT1, RAC1, PEBP1, RBBP9, TANC1, PRIMPOL, POLDIP2, C1orf116, C1orf122, TUBE1, SEPTIN9, IKZF4, UNC80, PRPF19, TARP, TOLLIP, VARS1, UBE2E2, KLK2, CDC42BPA, CEP43, ASCL2, CKAP5, MTHFD1L, HPS5, PHTF1, URI1, TTK, PSMB3, PGAM1, PSMD12, LRRC7, ENOPH1, PPP1CA, SAV1, GRM2, RNF114, HNRNPF, CHCHD6, MRPL41, ANAPC10, YDJC, HIRIP3, FAR1, CDK1, WWC1, RAD23B, RPL10L, ATP2A1, PARP11, EXOC3, CFAP52, ACAD10, CDC123, BNIP3, CTBP1, SMLR1, KMT2C, PHF5A, MRPS24, USP31, GNB4, REEP5, USP47, SNRNP200, SEM1, METTL2A, TRIM68, LPIN1, KLC1, GMPS, UBE2D3, YBX1, MCCC2, POMP, COX14, NUCKS1, ANAPC5, DSTN, TMEM138, NACA, MSMP, SPIN4, LDHC, TPI1, THEM4, ZFYVE21, COPB1, WDR74, NUP205, CASD1, OTUD5, MTPN, RETREG3, PIGM, CHD1L, H2BC4, SLC25A17, INTS15, GCC2, FAM234A, NR1I3, DDX50, MYO6, ANK3, PFKP, ENAH, PUDP, POLD2, FRMD7, MAPKAP1, LCOR, TOMM70, DCPS, RPL35, TUBGCP5, STEAP2, RBIS, DPM1, ORC5, ZMYM2, OCIAD1, CLN5, ANP32A, DVL2, NVL, HSPA8, ALDH1B1, TLE3, XRCC6, ARFGAP3, TRIAP1, TMEM201, TMEM18, CBY1, SBDS, ATXN2, PWWP2B, CDC25C, DYNLL1, TET1, CHPT1, MEMO1, SLX4IP, STXBP4, CCDC13, RPS6, MED4, LRSAM1, SETBP1, KIDINS220, DHX36, COL17A1, TUBA1C, ASPH, SPRTN, MICU2, SMC1A, ELK1, ZNF587, STXBP1, DNTTIP2, NIPA1, FBXL2, SLC24A1, PSME3IP1, RPS15, CNIH2, ALKBH1, THOC7, SLC71A2, STXBP5, SNX30, CSTF3, TMEM14C, KIFBP, FIRRM, KDM6A, EMB, ZNF551, MRGBP, POLR2A, MTHFD2, YWHAH, CLASP1, DDX1, CRADD, FKBP4, PHLDB1, ABCC6, ADK, MCM6, CCDC28B, KCNH8, CUTC, SPDEF, TNFRSF19, ZNF320, BTAF1, IFFO1, HDAC7, CRYBB3, CRLS1, FASN, TTC5, ELOVL7, CCDC50, C20orf203, LRP8, IKBIP, GPR107, TIA1, ZNF611, PCNX4, HUWE1, PELO, DNAJA1, RMI1, CYFIP1, AHSA1, BUB3, WBP2NL, SLC11A2, NOB1, GEMIN5, VAPB, CDK10, PGAP2, TRIM8, THOC2, RBX1, POM121C, UBIAD1, DDX55, UBE3A, JAG1, GCN1, SMG6, MYLK2, MCM2, AEN, CCDC181, FAM131A, POMT2, ADORA2A, ABCB6, MAOA, RNF8, ATP6V0D1, BRMS1, ACAT2, CYCS, TFAM, TUBB, ALDH3B2, MTG1, ILF3, GGT1, PPIA, VPS50, FARSB, DTYMK, TMEM245, TOPBP1, TMEM126B, ARHGAP21, PSD4, SPG21, RIMS1, TENT4A, CSTF1, RPL22L1, GPR179, NEDD4L, LAMP2, GLB1L2, DYNC2H1, SETD1A, NUP42, SAMD13, GANAB, GABPA, HOXC12, NME5, SENP3, FDFT1, ELP6, PRAM1, GPC4, RPL10A, UBR7, CAMTA1, CLNS1A, ARHGEF7, ARSG, PPFIA2, TAOK1, EIF3B, FLVCR1, FAM120A, DCAF7, FECH, MCM4, FOXA1, CASC3, ARID1B, GBA1, PSMA7, PODXL, HIF1A, ELF2, RPS14, NIPSNAP2, GTF2E2, MIMS2, RPS17, PPIF, SDHB, LARP7, TPST1, HSPB1, GOLGA5, GAK, CTSB, SDHAF2, STAG1, FOCAD, CPNE1, TEX10, PDZD8, AOPEP, MYH7B, PPM1B, H2AX, OST4, GTF3C3, DSC3, INTS14, ESCO2, METTL5, MRPL24, ABI1, DNAJA2, OGFRL1, GULP1, IMMP2L, STT3B, GLCE, SMCHD1, PLPPR2, SERP1, CAPRIN1, ADISSP, SNRPD2, TRA2A, NDUFAF5, LARP4B, STIP1, WIPI2, TXNDC12, CCT2, PSMC5, PLEKHM3, ASXL1, HSPA14, BET1L, SREBF2, EFNA5, ALOX12B, UHRF2, ITPRID2, GXYLT1, PSMB1, NAA25, ACAD9, TBCEL, CENPH, RIF1, MIPEP, GNB1L, PHB2, NFRKB, BRD2, DAD1, GPT2, SLC4A4, PARP1, GIT2, LRRN3, GMDS, TMTC2, STX1A, MYCBP2, PSMB7, ATM, IL6R, MRPS27, SLC29A1, MAPK8IP3, TRA2B, TMEM106A, EARS2, BBOF1, CIAO2A, ZNF785, ARPC2, RBM34, ZMIZ1, ACTR2, EIF3A, PIKFYVE, PSMB4, SCNN1A, DRAP1, RAD54L2, CEP170B, CTNNB1, RPL35A, SLC30A9, COIL, MCM5, CAAP1, CSPG5, MCTP2, APLP2, ANLN, DDIT4, RPLP2, DHCR7, TNRC6B, FADS2, HOMER2, NKX3-1, SMARCA2, NUP62, CHD3, CDCA7L, HDHD2, INCENP, CYP26C1, D2HGDH, PIERCE1, CCT4, SLC39A4, FBXO25, LYL1, DKKL1, TTC6, FBXO7, PAPOLA, TUBA1B, MRPL3, HNRNPU, COPS7B, PDAP1, YWHAE, PLPP1, PPP4R1, TIAL1, ACSL3, PEX26, SDC1, AIFM2, HSPE1, SNAPC5, SEC61B, CCDC179, MYB, MED18, ASB1, ZBTB33, NFATC3, SRSF1, SPR, ATP13A3, SMCR8, IRX2, ATP5PB, METTL2B, TEFM, RPS24, UTP14C, PPP1R10, HMCN2, CDC14A, MNT, NUP37, STAG2, ALG8, SF3B6, SAFB2, CFAP126, ELL2, DCAF6, ZNF143, BIRC5, FOXRED1, SIK3, PLA2G12A, AFF3, FH, PRPF40A, NAP1L1, ZSCAN18, FOXJ3, KLHL20, CRNKL1, CDK8, NCOR2, ACTL6A, NUP58, CD2AP, SHANK3, NIPBL, SNX7, MED15, RBM14, GNL2, DTNA, FBXW10B, NDUFB11, APLN, ACTR3, KCNN2, FKBP1B, ATF4, DCAF12, TUBB4B, IMP3, KDM1B, PIWIL4, BUB1, MCFD2, RPN1, RHOT1, ROGDI, PRPF8, CENPW, CALCRL, UBE3C, ERG28, INSIG1, TMEM39B, FZD1, MRPL17, HACE1, LRRC41, ABR, COPRS, POM121L12, NPM3, SPIDR, COLGALT1, SSU72, EPN1, ZNF362, RC3H2, SENP1, C11orf58, SCARB2, MIB2, GBE1, DLG3, PSTK, KIAA0232, CYP2R1, YJEFN3, PPFIA3, PRPF4, MOV10, CIRBP, CAPN13, NIP7, SCFD2, GRIFIN, PRKAR2A, YAE1, CEP350, RPS19, NARS2, MLANA, LPAR3, AIMP1, RFWD3, SSB, GTF2A2, PLEKHB1, MRPS26, TTC27, SET, RPS6KA1, NCAPG2, TMPRSS2, GPI, ZNF273, ATP5MC3, MKLN1, RXRA, DHX15, SNX1, MSH2, UBFD1, H4C9, PSMD10, STMN1, ZFAND4, IFT20, CLEC4A, PYM1, LAT2, SAP30, STK39, PAQR3, GPR161, SNX6, GFER, XPO1, PRDM10, ZBTB38, CS, TFDP1, AFG2B, GRIN1, MARVELD1, EEPD1, GALNT3, ABHD3, NOL6, RAF1, TBX3, NF1, SUZ12, RLBP1, RNF34, PRKDC, RBM24, RPS6KL1, FUCA2, SETMAR
Column: mmc2.xlsx-Table_S7_Hypo_ψ_DARO_vs_WT-Unnamed_1

Paper: PMC13564067 (part 6 of 6)
